Paper: PMC12653273
Source: Rummagene, which extracts columns of genes from supplementary tables. Genes are given as human symbols even where the study used another organism, and not in the table's order.

Column: ijms-26-11229.nxml-Table_1-Target_Protein
Genes (11): CD47, PTPN11, PKM, TRIB3, PDHA1, ENSA, EP300, ATF3, KAT2B, RIPK1, TRIM28
